Paper: PMC7881020
Gene lists read by software from the paper's tables and supplementary files (Rummagene). Names were converted to human gene symbols, whatever the organism studied; row order is not kept.

Column: 41598_2021_83132_MOESM1_ESM.docx-0-Target
Caption: supernatants and plasmas were negative for the cell-specific marker calnexin (Fig. 1b, Supplementary Fig. **S1**)  Supplementary Information
Genes (135): TAGAP, STAT1, MASP1, ADA, TRAF6, BCAP31, HFE, PDGFB, PRF1, DEFB4A, TAL1, MAPK1, IFNL2, GBP1, TNFRSF13C, OAZ1, CXCL1, CCL15, CTNNB1, SLAMF1, CYBB, HLA-B, CD44, IL12RB1, LILRB4, IFNB1, ETS1, CLEC7A, CD79A, LILRB2, IL2, FADD, CFI, CD3D, TFRC, IFNA2, ARG2, IL26, CXCR2, CXCR6, C1QBP, RTRAF, MBP, LILRA4, TNFSF13B, ITGAL, CASP3, KLRB1, CCRL2, C6, SOCS3, KIR3DL2, CCR8, CXCL11, BID, PSMB7, IL18RAP, CCL5, TIRAP, HLA-DRB3, LAMP3, IRF7, GZMA, CCL13, SELL, CCL18, FCER1A, CD99, SELE, PSMB10, CXCL8, PTK2, NFATC3, HLA-A, CD9, XCL1, HLA-DMA, LY96, CTSC, C9, IL15, APP, NOD2, IL2RG, CSF1, IL1RN, FCER1G, LTA, MYD88, LILRA6, IL13RA1, SIGIRR, IRAK4, CD7, PPIA, SMAD3, CD27, CD83, GPI, VCAM1, ITGAE, MME, GATA3, PTAFR, CHUK, CD36, CD19, IL1A, IFNG, C8B, CCR6, MIF, CD59, CASP8, MBL2, SPP1, TRAF1, BCL10, IL4R, B2M, ICOSLG, LEF1, PECAM1, BTLA, CXCR4, IL20, MR1, ATG5, ATG10, GZMB, CXCL12, IKZF2, AHR, PPBP, IL7R

Column: 41598_2021_83132_MOESM1_ESM.docx-1-Target
Caption: supernatants and plasmas were negative for the cell-specific marker calnexin (Fig. 1b, Supplementary Fig. **S1**)  Supplementary Information
Genes (43): XBP1, B2M, ADA, IRF7, HLA-DMA, BATF3, MIF, CXCL8, BCL10, TUBB, LITAF, FKBP5, LTF, GBP5, HLA-DPB1, PRKCD, IL2RG, CTSG, C1QB, TAPBP, IL7R, CD7, ICAM3, C1QBP, S100A8, IFNGR1, CCL5, TBK1, PSMB10, GAPDH, FCGR2A, NCF4, CD59, ARG1, STAT1, HLA-C, KLRF1, PTPN6, RPL19, GPI, PTK2, S100A9, PYCARD

Column: 41598_2021_83132_MOESM1_ESM.docx-2-Target
Caption: supernatants and plasmas were negative for the cell-specific marker calnexin (Fig. 1b, Supplementary Fig. **S1**)  Supplementary Information
Genes (8): CCL5, ICAM3, IL7R, S100A9, PYCARD, B2M, HLA-B, ARHGDIB

Column: 41598_2021_83132_MOESM1_ESM.docx-4-Transcript
Caption: supernatants and plasmas were negative for the cell-specific marker calnexin (Fig. 1b, Supplementary Fig. **S1**)  Supplementary Information
Genes (6): PRKCD, CASP8, B2M, FCER1G, TNFRSF8, TNFRSF10C
